Gene lists read by software from the paper's tables and supplementary files (Rummagene). Names were converted to human gene symbols, whatever the organism studied; row order is not kept.

Genes (438): TTC16, ZNF667, NAA80, FLNB, ZIK1, RCC2, GRIN2C, BLNK, JRK, RCAN2, RAB6B, STON2, ERBB2, REG4, CACNA2D2, SERPINE2, CD70, MORC2, EMB, LDOC1, LTK, CCR8, DRAXIN, ZNF649, FBLN2, PHLDA3, DES, KLHDC2, SCARB1, GPRASP1, ADGRG1, ZNF518B, NXPH4, ZFR2, LEP, ITFG2, CD248, PRR16, STYK1, ZNF710, AARS2, SLC16A10, TMEM131L, RGS9, PFAS, MYBBP1A, MB21D2, SPTBN1, FMOD, KALRN, FCMR, CNN3, ISM1, GABARAPL1, SELP, NETO2, SYT11, ITGA6, MPP3, MANEAL, CHAD, PDGFRB, RNF19B, CBLL1, ACVR2A, PRSS23, LONRF3, APH1B, EDA, IGFBP2, ZNF135, CDCA7L, GNG11, MYO6, TBC1D8B, SORCS3, BTBD6, LAMP5, EFNA5, IFI27L2, IL17RE, TNFSF4, FYB1, PARP3, NEFM, CDC14B, PPBP, TNRC18, NALF2, FKBP1B, BLOC1S1, RHOBTB1, SLC25A6, CRIP1, MRFAP1L2, CRELD1, TRAF4, DNTT, CAMK4, VSIG2, MOV10L1, APCDD1, ASIC1, RGMB, PCDHGA6, TRAF5, PCDHGB6, GZMH, GPA33, FASN, TFPI, CFH, LDHD, VWA5A, AGMAT, KCNS1, ZNF256, ARHGEF4, REXO1, MZB1, DDIT4L, TIGIT, ARHGEF12, IQCE, ZNF418, TNFRSF10A, SRM, WDR3, HSPH1, AGPAT4, IDH3A, MTA3, NHERF2, B3GALT2, ADAM23, HEBP2, NOL6, ME3, TMEM40, EDA2R, NT5E, PCDHGA7, UBTF, TRPC6, CHN1, CBX2, TAFAZZIN, PTGER2, CDKN2A, SLC14A1, NCAPH2, ZSCAN18, KLHL6, MAP3K6, SHANK1, NOS3, SV2B, LRRN3, GP6, TMCC2, IL4I1, LAMC3, CDK18, NIT2, HSPD1, NAP1L3, CD27, CR2, NOLC1, PTGDS, PATL2, PLEKHA7, CUX2, NAP1L2, C1orf122, LINGO2, GZMA, BEST4, URB2, KIFC3, TMIGD2, TNFRSF25, CIB2, FHL2, ZNF285, PLEKHG4, CACHD1, POF1B, ADAM12, SGCD, PCDHGA10, NRCAM, PDE9A, TSPAN15, MMP1, BZW2, FAM43A, RAB2B, RORC, DDB2, OAZ1, ANGEL1, CD7, ANXA1, CERCAM, FOXJ1, MSANTD3, C3orf18, SPIB, LTBP4, RAB11FIP5, SOX6, LGR6, ASPNAT, GPR25, FAM13A, PTK7, MGAT5, PHLDA1, ADAMTSL5, SCART1, SLC4A10, KHSRP, GZMK, ZNF304, EVA1C, MYCL, LEF1, SPINK2, PITPNC1, UBASH3B, DOLPP1, SATB1, EIF2S3, TNFAIP2, ITGA2B, ADGRA3, TTC24, FMNL3, ZC3H7B, RRS1, PTPRS, N4BP3, NARF, FAM50B, FAM107A, CLU, FCRLB, CARD11, EBP, SH3PXD2A, FAXDC2, NOG, TAFA1, CMC1, TIPE1, KATNAL1, LBH, ENDOD1, SCRN1, ABCD1, ZNF577, UBIAD1, GEMIN4, ENO2, PCBP4, SLC35G2, TMEM37, LRCH1, PDCD11, EDAR, OBSCN, LZTS2, ZNF74, ST6GAL1, FBXO32, TWNK, APOBEC3H, SOX12, LTBP1, IGFBP3, SLC1A7, ZNF316, APOD, PF4, RRP1B, PATZ1, RASGEF1A, DERL3, CCR6, MACROD2, BCL11A, MAN1C1, SEPTIN9, PLXDC1, EMP1, CHMP7, ZNF154, TRIM46, F13A1, GAS2L1, GNB5, POLR3D, F12, TSR1, MAML2, RBM3, LY6G6F, ELOVL4, TUBG2, CDR2, KLRF1, TCF4, CLEC4D, TRIB2, CCDC50, AFAP1L1, EVL, TMEM106C, SYNPO, ADAMTS1, LRP5, TBX21, FGD6, BYSL, PAICS, AEBP1, NEXMIF, ZCCHC17, SCD, AQP10, BMERB1, METTL17, ZNF544, TCF7, C1orf21, GPC4, IL7R, ITGB5, ATXN7L3B, SLC7A3, REXO4, NMT2, SLC44A3, ABLIM1, PAG1, NPAS2, NEFH, VEGFC, LCK, SESN3, SIK1, ELANE, SDC4, PMEPA1, POLR3E, PODXL2, IFI27L1, AP1S1, CDKN2D, STAT4, PIGR, DMKN, ITPKB, GP9, RARS2, ZNF875, SPEG, CCR9, CBFA2T3, CTSG, SFRP5, CXorf65, BCL7A, ROBO1, SCN1B, LRRC8D, ERVH48-1, ZSWIM5, EPHA4, ZNF462, MT1E, CHERP, TSHZ2, RHOC, NAALADL1, LMNA, LIPE, DTHD1, EEIG1, MATN2, EHMT1, TNFSF9, CALY, FGFBP2, ZFTA, TCEAL2, CCR7, DEPDC7, BNIP3L, PROS1, ADAMTS4, DUSP7, DDO, FOXK1, ZNF551, TIFAB, CYB561A3, OLFM2, AQP3, TAF4B, GRM2, TPRG1, CACNA1I, L3MBTL4, ANKRD18A, PLCG1, DNMT3A, GRWD1, RAB27B, H2AZ1, EFNA1, C1orf216, IRF8, DENND2D, PDE7A, MEOX1, LYPLAL1, ZNF496, TMEM156, LIMS2, IL24, SPOCD1, TBC1D31, PACSIN1, CEP41, URB1, AHCY
Column: 12864_2020_7344_MOESM7_ESM.xlsx-r_corr_shared-QQ_plot_Pearson_correlation_coefficients_for_the_511_shared_genes; 12864_2020_7344_MOESM7_ESM.xlsx-rho_corr_shared-Spearman_correlation_coefficients_for_the_511_shared_genes
Caption: r value: 0.995, total IM median r value: 0.994 (Fig. 2C-D, Table S6 and **S7**)  Additional file 7: Table S7. Correlation coefficients per gene; initial model (im); extended model (em)

Genes (52): GCLM, HOXB7, TRAP1, TCF3, TPP2, CLU, IGFBP2, NGFR, PDGFRB, IRS1, PEX5, HTT, PCNA, GSTP1, IGF1R, CDKN2A, PDGFB, S100B, TERT, GPX1, NOG, MT1E, NFKB1, ERBB2, RET, ATM, LMNA, IGFBP3, DBN1, HOXC4, IL7R, FOXO1, PCMT1, CISD2, C1QA, EEF2, BUB3, HTRA2, EMD, TNF, CDKN1A, UCP3, IGF2, EIF5A2, SOCS2, PYCR1, HSPD1, MYC, HMGB2, PRDX1, LEP, BAX
Column: 12864_2020_7344_MOESM10_ESM.xlsx-aging_table-ensembl; 12864_2020_7344_MOESM10_ESM.xlsx-aging_table-symbol
Caption: EM-related gene lists were found to contain aging genes reported also in GenAge (Table **S10**)  Additional file 10: Table S10. Overlap of IM- and EM-related genes with the known aging-related genes in the GenAge database

Genes (34): PDGFB, GNB5, GP9, ITGB3, THBS1, ITGA2B, GNG11, ENDOD1, PDGFA, VEGFC, LY6G6F, TEX264, VPS33B, FLNA, MAGED2, ANXA5, CD63, TUBA4A, PF4, SELP, ORM1, TF, GP6, CLU, TRPC6, IGF2, RAB27B, PPBP, SNCA, F8, F13A1, CTSW, F5, PROS1
Column: 12864_2020_7344_MOESM9_ESM.xlsx-Sheet1-Unnamed_0
Caption: found to be significant. The EM-related genes driving these results are reported in Table **S9**  Additional file 9: Table S9. Overlap of IM- and EM-related genes with platelet-related genes derived from the GO, KEGG and Reactome enrichments described in Table S8

Paper: PMC7958454
